Paper: PMC9869179 (part 7 of 7)
Gene lists read by software from the paper's tables and supplementary files (Rummagene). Names were converted to human gene symbols, whatever the organism studied; row order is not kept.

Column: mmc2.xlsx-TCGA-UCEC-Unnamed_1
Genes (826): TTLL12, SUPT7L, ANKRD7, PCMT1, ARAP3, POU2AF3, TMLHE, GNB1, ZBED5, TIGD1, PGAM4, RAB3D, C12orf60, KHSRP, SWSAP1, ATXN7L2, PKM, HILPDA, RHOC, IMPA2, XPNPEP1, AIMP2, FTH1, CCDC14, MPG, DOLPP1, ABCD4, NPEPPS, VPS18, DDIT4, DHRS13, NDEL1, SPINT1, NCOA5, WDR27, STC1, SFXN1, RCBTB2, NOP14, FANCL, SCD, AGER, ORMDL1, DHDDS, STC2, RRM2, DZANK1, TTC14, DSC2, SMC1A, ARRDC3, ARCN1, CEP290, PPME1, PARD6A, EFHC1, HSPA8, SAYSD1, G0S2, LRRC8E, ZNF512, TUBA1C, ADM, ZNF432, LRRC59, NOX5, ATF7IP2, TBC1D9B, MYO1D, ZNF22, NDUFS4, CCDC74B, FNBP4, NEK6, RAB5C, PABPC1L, MTERF1, COPS3, SIRT5, ZFP69, ARHGEF33, ZKSCAN7, CDK3, DNAH1, ZNF226, NCKAP5L, DLD, MRFAP1, PPP1R3G, PNISR, ZNF709, CCDC24, ZNF441, PFKP, H2AZ1, SLC25A4, CNOT12, RAB40A, CCDC66, LONP1, SETD4, BHLHE40, KCTD9, HSPA4L, DENND5A, IFTAP, NIPSNAP3B, LIPM, DUSP4, MPI, ADGRF3, PCBP1, POGLUT1, FBXO22, APLN, BSPRY, CSNK1A1, HINT1, S100A10, HASPIN, RNF19B, CCNI, RLF, TMEM44, PIGS, PRICKLE4, TTC19, RETSAT, IFT80, PPP1R3B, LGALS3, PGK1, MTNAP1, TNIP1, SUPT20H, ENOPH1, IARS2, ZC3H8, AK4, PDHX, SESN2, MX2, NIBAN2, MIMS1, KDM7A, QSOX1, FAM220A, TSPOAP1, KLRG1, MDH2, PLAUR, MEX3D, ZNF443, ANKRD37, NIPA1, IPPK, SLC16A3, ZNF404, SAPCD2, ASPH, LDLR, G3BP2, ESCO2, BEND7, CA9, ETFA, CENATAC, PGM1, TRIM2, F2RL1, GYS1, TTI2, MARCHF10, ZNF418, ADAT2, ZKSCAN8, CXCR4, NEXMIF, DYNLT2, GLB1L, CIAPIN1, TMC6, MSANTD3, ERMARD, APBB3, CARD8, RNF146, ZSCAN21, ICMT, GPT2, ENO2, IQCN, TPD52, AMY2B, DRC8, RNF4, PATL1, EHHADH, KANSL3, TREML1, KRT19, PRPF8, HK1, PPWD1, KPNA6, ANKRD23, ATP5F1A, PRELID2, PDXP, GLTP, COPS4, YAE1, CHP1, VPS26C, NFATC2, GPR157, RAB35, SERTAD2, RBM6, TFRC, TMEM183A, PPP2CB, UAP1L1, PACSIN2, LOX, PAN3, NSF, STX16, RAD52, C1QBP, TMEM102, CLCC1, MFN2, RIMKLA, CLK1, ACAT1, GTF2IRD2, PRPF39, AP2B1, MRPL49, PCCB, SLC6A6, GSPT1, ZNG1F, ANKRD49, EIF4H, NOCT, STK36, ZNF654, KCNAB3, RSRP1, BBC3, MRPL17, CEP164, HSPA5, SACK1G, AP1S3, LDHA, EPOR, KIAA1191, OXSR1, LRGUK, EMC6, TRIM39, PLOD2, TEKT3, SEC23B, ZNF582, ALDOA, AARS1, SUCLG2, VLDLR, POLDIP3, ERO1A, RGL3, CEP162, BEX4, FAM193B, ICA1L, TBC1D22B, N4BP2L1, DIRAS2, NEU1, SFRP4, PGAM5, CEP95, WDR35, SH3GL1, ADORA2B, PLXNB1, CLDN7, MKNK2, SHMT2, BRI3BP, GRHPR, ZNF175, C14orf93, PLIN3, RAN, DDIT3, ZNF638, GPRC5A, TLE6, SLC9A1, ALAS1, PGAM1, STIP1, CFAP69, BNIP3, HDHD5, PPFIA4, NBPF11, TIA1, SLC35A1, TIAM1, ATP6V1D, EMC8, ABCC5, ZNF577, TUBA1B, DHFR, DHH, FXR2, DCAF1, SERBP1, ELOVL1, PGBD1, CCDC180, SH2B1, RAB1B, WDR45B, USHBP1, KDM4B, CDH1, PFKFB3, LMNB2, GPC4, SSRP1, ZNF419, FAIM, ELMOD3, DCUN1D2, POLR2E, MT1X, ZNF717, CCDC191, SPTSSA, ETF1, TNFSF9, DHCR7, TCTN1, SRSF6, EGLN1, VEGFA, NPIPB15, UBC, APEH, PHC1, ENDOD1, METAP1D, CDKN1A, FAM228B, CZIB, UBE3D, UCP3, STT3A, SUPT3H, SRSF5, TUG1, MAP2K3, ZNF823, GRPEL1, YJU2B, ZNF229, LIPT1, ZNF677, CTNNA1, ZNF667, ADCY4, NEK5, PC, DLAT, SYTL3, BNIP3L, RAD9A, PLD4, SDC1, DTX3, CLPP, PDE12, ING2, PKIG, SH2D3C, NEK3, ZNF514, INTS6L, LAMC3, ENO1, PLCB2, CASKIN1, COX15, ZNF396, ATP5F1B, ZNF485, THSD1, CYFIP1, SLC2A1, SYNGAP1, CCDC30, PPOX, IMMT, PCED1A, RNH1, MCOLN2, UQCRC2, LRRC39, ANXA1, TTLL3, ARMC2, TPI1, PIK3R3, CEACAM19, DMAC2L, OSMR, DLEC1, TGFA, TMEM63B, EXOG, HK2, GJB2, EOLA1, ESYT1, GRSF1, ALDOC, SEC24D, MSMO1, PELO, ZNF763, BCKDHA, ANXA2, TMCO6, KCTD11, EIF2S1, BCO2, STAT3, RBM5, HEXB, TAF1C, ATP6V0D1, ACTB, TGM5, ARLN, MRPS31, PHLDA2, THEM4, FDFT1, DDX54, TNFRSF12A, DCAF8, RNF24, VDAC1, ZNF395, TLR10, WSB2, CPT2, PDK3, B3GNT4, ZNF662, RPA1, SFSWAP, EDEM1, SLC25A11, NRIP2, AP3D1, ZSCAN12, EGFL8, IFI16, AGAP9, LPAR6, COLQ, SEC16A, C20orf96, MXI1, ITIH4, LARS2, SLC6A8, UFSP2, GSR, SPAG4, AGAP6, HSPA9, ULBP2, NUP98, JMJD6, MEIS1, MED25, CDC16, CSAD, TUBA4A, MAP2K1, UBN1, DLST, NGLY1, FGF1, ESM1, IER3, ZNF285, SPACA6, BIVM, CBARP, PTGFRN, NCALD, SLC25A27, OXCT1, ABCC10, PHF23, ZNF605, CD200, EBF4, PABPN1, DNAJA3, RAD23B, PRKAR2A, HOXB3, TMEM216, NUP188, TMOD3, LIAT1, NCKIPSD, CFAP91, TNK2, TSR1, PCMTD2, FAM162A, TRMT13, DCP1B, WDR5B, ZNF251, ZNF311, USP51, BCL10, IDI1, TMED2, PLA2G6, ZNF10, CDCP1, ZNF333, FAM161A, SEC24A, GBE1, ARF6, UBQLN1, INSIG1, TRIM45, GNPNAT1, PBK, PTBP2, SDHA, UHRF1, ADM5, MAGEH1, AGAP4, FUZ, PHF11, ABHD5, COA5, UBE3C, PFKFB4, PAFAH1B1, KRTAP5-9, NPHP1, ACO2, PPP2R5B, AAGAB, ERP27, ALDH18A1, P4HA2, ARMCX5-GPRASP2, TJAP1, LNPK, CNKSR1, NSUN7, IARS1, CHMP7, DHCR24, ZNF44, CFAP298, TRAP1, ZNF691, SLC31A1, ZNF211, ZKSCAN4, RASEF, POLG, BCKDK, GANAB, ZSCAN9, PAMR1, ZNF606, CCSAP, ATAT1, DACT2, PSMD7, CLDN15, MAPK6, ATP6V1B2, PAICS, DIAPH1, ZNF266, ARHGEF1, IDH2, OCLN, GOT2, ITFG2, SLC38A9, RNASEH2B, RING1, UBE2K, DMTF1, TAGLN2, GPI, SATB1, SUCLA2, STUB1, ATP4A, HERC3, KISS1R, RAB3A, PLOD1, ANKRD10, MAFF, VCP, CORO2A, GOLGA8B, ZNF224, ZNF300, MAP6, KDM3A, PNPO, PRRC1, TLCD3A, LRRC34, ZNF239, EAF1, ISCU, MAFK, CMTR1, ACTG1, CXCL8, SAP30, ANGPTL4, CCNL2, IFT172, TUBGCP4, STK33, ZFP91, SEMA4B, CYP2C8, SURF4, USP21, POC5, DEFB1, HNRNPA1L2, LUC7L, ZNF684, HDLBP, SERINC5, ARGLU1, OFD1, GALNT10, NDUFAF7, FLNB, LIMD2, DBI, DDB1, RORB, RHOA, FKRP, MTRF1, ACAT2, CLK4, RMDN2, CRAMP1, SPEF2, CAPRIN2, RELT, STIMATE-MUSTN1, PFN4, YARS1, KCNC3, KIF6, CFAP44, AGPAT5, RMDN3, MNMIP1, TOLLIP, GAPT, ACCS, NPHP3, LRRC37A3, ZSCAN16, RFFL, C1GALT1C1L, IFT88, ANKFY1, JOSD1, SRSF9, PYCR1, NDRG1, UBE2G1, POFUT4, UPF3A, MDH1B, ZNF132, ALKBH5, PJVK, SARS1, HSPBAP1, PAGE4, SLC3A2, TNFRSF10A, MYO15B, ZNF783, C2CD5, RNF207, RRM1, ETHE1, ZNF133, FAHD1, ANAPC7, SZT2, IRF9, NRN1, C14orf132, ZNF75A, EI24, GCHFR, MLX, LRRC27, DRC11, SREBF1, ADAM9, ACLY, PNP, CROCC, ZSCAN30, KCMF1, CLEC2D, TSEN2, ZNF660, EZR, C2orf42, LIME1, CEACAM1, SPMIP4, ZSCAN26, BMP2, TEPSIN, ZNF214, GLOD4, ZNF284, RAMP2, CEP43, PDK1, PYGL, TNFRSF10D, C5orf46, SREBF2, PRAM1, HDAC3, LRP10, FREM1, INSIG2, MSANTD2, WDR1, GSKIP, ZNF19, YWHAG, XRCC6, EPM2AIP1, FRRS1, GNA11, SCN11A, ZNF362, ZNF3, CYP51A1, EGLN3, FADS2, PFKL, ZNF135, NTMT1, MANBA, GAPDH, TMEM80, NPIPA1, CLUH, SCO1, FAM227A, FRS3, CXADR, PPP2R2A, ZNF502, CLBA1, EPRS1, L3MBTL1, ZNF471, GIGYF1, DHX57, MSS51, ZNF814, ZSCAN18, GTF2IRD2B, RNF145, SLC25A5, MRPL37, GDI2, ZSCAN5A, PPP6C, NCK1, POLR2A, MTCH2, ZNF559, KPNB1, EDN2, P4HA1, ZNF799

Column: mmc2.xlsx-TCGA-UCS-Unnamed_1
Genes (35): ARLN, COXFA4L2, ITGB3, SLC2A1, RLF, DDIT4, CA9, LDHA, PGM1, SPP1, PGK1, DIAPH1, GBE1, ERO1A, GPRIN1, PKM, PFKFB4, ADM, ENO1, ZNF395, PGAM1, BNIP3, ADNP2, ANKRD37, B3GNT4, SLC16A3, PFKP, PFKFB3, FAM162A, P4HA1, ENO2, RP1L1, BNIP3L, VEGFA, AK4

Column: mmc2.xlsx-TCGA-UVM-Unnamed_1
Genes (45): NOMO2, SPAG4, PRPF8, SLC2A1, BHLHE40, RELA, TPI1, ANKRD37, ESPN, VEGFA, BNIP3, MRGPRX3, GAPDH, PACS1, FOSL2, CSRP1, DDR1, PHF1, SACK1G, TNK1, IQSEC2, FLNB, ST6GALNAC6, HILPDA, DHRS13, NDRG1, PPM1J, AAAS, HID1, TRIM41, DDX41, LDHA, SF1, STXBP1, PKM, ENO1, GSTA1, NUMA1, TMEM45A, SLC16A3, PFKFB4, ALDOA, CSRNP1, PPFIA4, ZMYM3
